Paper: PMC5534330
Gene lists read by software from the paper's tables and supplementary files (Rummagene). Names were converted to human gene symbols, whatever the organism studied; row order is not kept.

Column: evx129_SuppTable2.xlsx-E_timida-Unnamed_14
Caption: for proteins involved in these shuttles were downregulated after 4 days of starvation (dos) (**supplementary table 2**)  Click here for additional data file
Genes (89): A4GALT ABHD5 ACAA2 ACACA ACADL ACADM ACADS ACADSB ACADVL ACLY ACOX1 ADPGK ALDH7A1 ALDH9A1 ALKBH2 ALKBH3 ALKBH4 ALKBH6 ALKBH7 AQP4 AQP5 AQP7 AQP8 AQP9 COX10 COX11 COX15 COX17 COX5A COX5B COX6A1 COX6B1 COX6C COX7C CPT1A CPT2 CS DLAT DLD DLST EHHADH ELOVL6 FADS2 FASN G6PC1 GAPDH GOT1 GPD1 GPI H6PD HADHA HADHB HSD17B12 IDH1 KLK15 MCAT MDH1 MDH2 MECR MINPP1 MSMB MT-CO1 MT-CO2 MT-CO3 MT-CYB MT-ND1 MT-ND2 MT-ND4 MT-ND5 OGDH PC PDHA1 PDHB PECR PGD PGLS PGM2 PTGS1 SCD SDHA SDHB SDHC SDHD TECR TPI1 UQCRB UQCRC2 UQCRH UQCRQ

Column: evx129_SuppTable2.xlsx-E_cornigera-Unnamed_11
Caption: for proteins involved in these shuttles were downregulated after 4 days of starvation (dos) (**supplementary table 2**)  Click here for additional data file
Genes (94): A4GALT ABHD5 ACAA1 ACAA2 ACACA ACADL ACADM ACADS ACADSB ACADVL ACLY ACOX1 ADPGK ALDH7A1 ALDH9A1 ALKBH2 ALKBH4 ALKBH6 ALKBH7 AQP4 AQP5 AQP7 AQP8 AQP9 COX10 COX11 COX15 COX17 COX5A COX5B COX6A1 COX6B1 COX6C COX7C CPT1A CPT2 CS DLAT DLD DLST ECHS1 EHHADH ELOVL6 ERP29 FADS2 FASN G6PC1 G6PD GAPDH GOT1 GOT2 GPD1 H6PD HADH HADHA HADHB HSD17B12 IDH1 KLK15 MCAT MDH1 MDH2 MECR MINPP1 MSMB MT-CO1 MT-CO2 MT-CO3 MT-CYB MT-ND1 MT-ND2 MT-ND4 MT-ND4L MT-ND5 OGDH PC PDHA1 PDHB PECR PGD PGLS PGM2 PTGS1 SCD SDHA SDHB SDHC SDHD TECR TPI1 UQCRB UQCRC2 UQCRH UQCRQ
